Source: Rummagene, which extracts columns of genes from supplementary tables. Genes are given as human symbols even where the study used another organism, and not in the table's order.

Genes (6): KRAS, DVL1, HES1, PTEN, TP53, AKT1
Column: 1755-8794-4-23.nxml--Gene_Symbol

Paper: PMC3070611
